Source: Rummagene, which extracts columns of genes from supplementary tables. Genes are given as human symbols even where the study used another organism, and not in the table's order.

Genes (24): APC B3GAT1 CD2 CD226 CD4 CD69 CD8A CXCR6 FCGR3B KIR2DL1 KIR2DL3 KIR2DL4 KIR2DS4 KIR3DL1 KIR3DL2 KLRB1 KLRC1 KLRC2 KLRK1 LILRB1 NCAM1 NCR3 SLAMF6 TNFSF10
Column: v1.xml-Table_1-Antibody

Paper: PMC5304457
